Gene lists read by software from the paper's tables and supplementary files (Rummagene). Names were converted to human gene symbols, whatever the organism studied; row order is not kept.

Genes (12): ABCA4, BBS1, CLRN1, CRX, EYS, NDP, PROM1, PRPF31, RHO, RP1, RPGR, USH2A
Column: mmc4.pdf-1-Gene

Paper: PMC11731193
